Paper: PMC10525265
Source: Rummagene, which extracts columns of genes from supplementary tables. Genes are given as human symbols even where the study used another organism, and not in the table's order.

Column: biology-12-01263.nxml--MMP
Caption: MMPs according to their domain structure [19]. MMPs and their substrates are described in **Table 1**  MMPs and their substratesMMP-1MMP-2MMP-3MMP-7MMP-8MMP-9MMP-10MMP-11MMP-12MMP-13MMP-14MMP-15MMP-16MMP-17MMP-18MMP-19MMP-20MMP-21MMP-22MMP-23MMP-24MMP-25MMP-26MMP-27MMP-28
Genes (18): MMP12, MMP23B, MMP26, MMP24, MMP15, MMP9, MMP10, MMP13, MMP14, MMP16, MMP8, MMP28, MMP3, MMP2, MMP7, MMP27, MMP20, MMP17
